Paper: PMC3563492
Source: Rummagene, which extracts columns of genes from supplementary tables. Genes are given as human symbols even where the study used another organism, and not in the table's order.

Column: 1471-2148-13-19-S9.xls-YRI69_Expression_FDR5-gene_symbol
Caption: the genes linked to functional CNVs that showed population differentiation (P<0.05), 4 genes (UGT2B17, KRT3**9**)  Additional file 9Table S6. List of CNVs that showed significant association with gene expression levels annotated with population differentiation statistics, pathways information and annotation on overlap with enhancers  Click here for file
Genes (22): PM20D2, UGT2B17, BSG, TBC1D5, GBA1, GSTM5, GSTT1, OR7D2, ZNF43, RHD, GSTM1, MZT2A, SIGLEC5, NAAA, HLA-DRB5, AMPH, TAF4B, SIGLEC14, RRP7A, ZNF846, PDPR, SH2B3

Column: 1471-2148-13-19-S9.xls-CEU60_Expression_FDR5-gene_symbol
Genes (42): KRTAP9-4, BAZ1A, KRTAP4-3, HLA-DRB5, SGK1, HNRNPUL1, APOBEC3G, SVIP, PDPR, THOC6, DRD1, CDKN2D, UBA1, QSOX2, PUDP, KRTAP2-4, TNRC6B, CEP20, UCP3, NDUFS8, NECAP2, KRTAP1-3, VWC2L, CCDC89, CKS1B, NUSAP1, UGT2B17, PNPLA4, HLA-DQB2, APOBEC3B, MICB, MTG2, KRT39, BANF1, PLXNA3, OR52N5, TNIP1, CHRNA7, CTRB1, RAD51AP1, C22orf23, PEA15

Column: 1471-2148-13-19-S9.xls-CEU60_Expression_FDR10-gene_symbol
Genes (55): ARFGEF3, COMMD7, ALG13, UGT2B17, DRD1, SVIP, PLXNA3, PRKD2, THOC6, HNRNPUL1, NDUFS8, KRT39, NECAP2, TPRG1, SLC41A3, PUDP, PDPR, CEP20, APOBEC3G, KRTAP9-4, QSOX2, PNPLA4, BANF1, TNRC6B, SGK1, PPP1CA, NUSAP1, MTURN, MTRR, CDKN2D, APOBEC3B, WDR25, BSG, MICB, KRTAP1-3, HLA-DRB5, CHRNA7, RAD51AP1, CKS1B, TNIP1, RBL2, UBA1, VWC2L, HLA-DQB2, CCDC89, PEA15, C22orf23, CTRB1, BAZ1A, KRTAP4-3, UCP3, KRTAP2-4, OR52N5, CCDC185, MTG2

Column: 1471-2148-13-19-S9.xls-YRI69_Expression_10-gene_symbol
Genes (29): TAF4B, AMPH, CCHCR1, ZNF846, GSTT1, NAAA, RHOB, SH2B3, GSTM1, GBA1, GSTM5, PM20D2, MZT2A, TBC1D5, OR7D2, RRP7A, PHETA1, SIGLEC5, RHD, ZNF117, SIGLEC14, HLA-DRB5, NLRP2, SLCO3A1, BSG, ZNF43, PDPR, STEAP2, UGT2B17

Column: 1471-2148-13-19.nxml--Overlapping_genes
Caption: each population pair-wise, by evaluating the F-statistics (0, completely undifferentiated and 1, highly differentiated) [4**2**]  List of top ranked CNVs (gene overlap using 10 kb flanks) for population differentiation (at 1% significance level, see Methods for cutoff values in three population pairs)ADRA1BIKBKB1,POLBCPNE4TFRCYY1AP1,DAP3PDLIM31SLC35F32KCNMB2CNTNAP4KIAA1267TUBA3DHMGXB4PRSS45BBS9TLL1TXNFLJ22536GCC1PSPHSLIT2PADI4C6orf142LILRA3 LILRA5SORDC11orf49KIAA0391L1TD1ZRANB3
Genes (24): PSPH, KCNMB2, PRORP, CSTPP1, ZRANB3, IKBKB, TUBA3D, TXN, SORD, SLC35F3, PDLIM3, MLIP, CNTNAP4, GCC1, ADRA1B, KANSL1, TFRC, BBS9, CPNE4, SLIT2, HMGXB4, PADI4, L1TD1, TLL1
